Paper: PMC11522069
Source: Rummagene, which extracts columns of genes from supplementary tables. Genes are given as human symbols even where the study used another organism, and not in the table's order.

Column: 439_2024_Article_2703.nxml-Table_2-Gene
Genes (23): CACNA1S, PLEKHA7, RYR2, HSPG2, LAMB2, TTN, KCNA4, CACNA1H, DNAH8, ABLIM1, DNAH3, SLIT3, SGCA, LAMA5, LAMA4, SVIL, ADCY6, LTBP4, VDAC1, SYNJ2, CLASP1, PRKD1, DCN

Column: 439_2024_2703_MOESM2_ESM.xlsx-Table_S2-SYMBOL
Genes (690): CPOX, TOP2A, SRBD1, CDK2AP1, SLC5A10, PTCD1, DEF8, SORCS2, VDAC1, ADAM2, ERCC8, CC2D1B, TAB1, LAMA4, CPXM2, ZNF205, CORO7, PIEZO2, CPSF7, ADNP2, OR9K2, KCNMB2, PGK2, AHNAK2, CHLSN, OR6C68, CD180, SLC4A10, NPIPA5, ATXN1, RBM20, HDAC11, MYO1F, GCN1, C11orf16, NCOA2, SELENON, KRTAP13-4, PRELP, DNHD1, SLK, GRIN2A, DLG5, EIF2AK1, ZBED5, ELOA, AGAP2, CUL9, CELA3A, DENND1A, PPP1R26, MCOLN3, PIP5K1C, ARHGAP12, DMBT1, CHAF1A, GARIN3, ZNF608, ACSM3, AP2A2, ZNF469, LOXHD1, SLFN12, KRT38, BDP1, MPLKIP, CBY3, ZNF680, POMT1, MYO16, PMPCB, AMOTL2, SLC17A4, IFT74, ACER1, ADGRF1, PLEKHH1, FAM43B, PITRM1, FAM53B, THSD7B, XIRP1, FHIP1B, SSH1, CMTM6, ACBD7, AHDC1, IQCE, LRRK2, TAMM41, OR2M5, SHROOM1, FANCC, EFHC1, ZNF721, CCSER1, ENPP2, ANKRD11, MUC5B, LTBP4, KIF7, LAMB2, ASTN1, CSMD2, ZNF780B, MCMDC2, FAM13B, ATMIN, TUBG2, PLB1, CAD, OR8U1, KRT72, ZBED8L, MYO15A, OR56B1, MLH1, TTLL2, ANKRD50, MYH14, NOL10, HELZ2, EIF4G1, TNRC6C, TRAP1, DNAH7, IFNL3, SKIC3, PCCB, KIR2DS4, SALL1, LCT, TANGO6, FAM149B1, NLRP12, OR52D1, MYO7B, MYADM, LIPG, SYNJ2, DAB2IP, SCN4B, RC3H2, RIMBP2, SBSN, PSG4, TRAPPC10, NBPF15, SLC26A8, DNAAF2, CSPP1, ZNF804A, ADGRG6, ARID1A, MAGI1, KRT2, ARHGEF25, MAP4, C5, SNX6, TBX19, RUNX2, LRRN4, ZNF521, SVIL, MOGAT1, KIR3DL1, H2AC7, EPHA7, CNTN5, GFRA1, MPHOSPH9, IFT80, C1R, ZNF397, CSAD, TNRC6B, ZNF560, ZNF200, CLK3, TUB, TRAK1, TBCD, TCF25, POLL, CYP1A1, CYP4F22, KRTAP4-12, DNAH8, CRISP3, SLC16A8, H4C12, ADGRL1, CIDEB, CWC25, AKAP6, ATAD3B, CFAP100, SRCIN1, ZNF610, GBP5, NCAPD3, KCNK6, OVCH2, FANCA, TTN, PRR12, CEP112, CAPN12, MYO5B, SLC22A10, ERCC5, MUC19, SHD, FBXO36, AHCTF1, USP42, PES1, HTT, FRA10AC1, MROH5, SIRPB1, ANLN, SUPT20H, POLG, CACNA1H, ENTPD4, TXNDC2, ARHGEF37, CHERP, MACF1, SBF2, SBK3, MYOM2, SEC23A, PLEKHA7, NBR1, TEKT3, ACAD10, ALDH5A1, ADCY6, COL5A3, SLC29A3, CACNA1B, APC2, SCTR, DGKB, LRRC27, UTS2B, HSPG2, SELE, ASCL2, CAGE1, ATRNL1, PON3, ZNF229, KRT6C, CLCN1, CDH1, IL36B, PDIA2, SYNE1, ATXN3, ACTN3, NDST3, ZNF716, SLTM, LINS1, CR2, NHERF2, GRIA4, USH2A, ITGA1, ALDH7A1, ABL2, MDN1, PAIP1, FLT4, DYSF, SF3B3, NRG1, COL6A5, IRAK3, PCDH9, ACAN, CHRNA4, ANO7, PLEKHB2, CAND2, KRT75, DRAXIN, LRIG3, TRAPPC8, KRTAP5-4, ERVV-2, RPS6KC1, ZNF717, KRTAP9-2, LILRB5, ENTPD2, BRCA2, ITIH1, TET1, ETV7, B4GALNT4, ADCY4, USP40, SKIL, RYR3, KIF14, DNAH3, SPOCK1, CDC14B, PIGQ, ZMIZ2, ATM, ONECUT3, MKI67, STAC2, KIAA1549, SEMA4B, SEMA3G, DGKG, FKTN, LOX, GAL3ST3, ADGRE1, HPS1, CAMTA2, FAM110C, DEFB1, TFAP2E, VEZF1, MTUS1, ATE1, ICE1, RP1L1, VPS53, BSN, CCDC175, DDX54, NR2C2, GRM1, ZNF12, BTN2A1, DEFA6, ECH1, GAA, PCDHGA3, ABCA2, SGCA, EGR1, CDCP1, UVSSA, NCMAP, CRPPA, LIAT1, ARHGEF10L, ZKSCAN5, CCNJL, APOBEC3D, ZNF789, SHISAL2B, PCNX2, ACSM1, TTYH2, CCDC71, CLIC6, CDHR2, TNR, DLL1, GALNT14, HLA-DRB5, ZNF77, AGTPBP1, SERPINF2, RYR2, CLASP1, PPP2R1B, CAPN13, RRAS2, FBXO5, TBK1, OTUD4, TBCC, ALPP, TAS2R16, ZNF732, NOTCH1, UACA, CSMD1, ZBTB39, SERINC2, RPL3L, PRKD1, RREB1, HR, MTTP, SIGLEC1, SCN3A, ATXN2, KCNA4, SDR16C5, SLC4A3, SLC9C2, PEBP4, EPHX1, ABLIM1, ZNF462, RARRES1, C19orf81, NCKAP5, FMN2, B3GLCT, ADORA2B, TBC1D5, CYP11B1, ZNF467, CYP4A22, AGBL1, CLCN2, SPTBN4, CMTM4, ITGB6, CTAGE1, WDR1, DHRS2, CFHR4, NUDT19, UGT1A6, OR10A5, NKX2-6, PCDHA10, FCGBP, ZNF578, CHD1, OR4P4, APP, STING1, SHANK2, H1-6, PLA2G6, TRAPPC14, VAT1, AVEN, ATP13A2, HOXB3, RNF123, TYR, OR52E2, IQCH, PPP1R27, EYS, BRINP2, TLN2, TMEM114, CACNB2, CCDC57, TSC22D2, CELSR3, REDIC1, NPHP4, OGFOD2, NID2, FERMT1, SELP, ZNF532, HYKK, ALS2CL, CCDC170, FMO2, DNAJC10, SYNE2, ZFPM1, SRP19, ZNF709, RRP12, PRDM9, FCSK, ZNF331, CATSPER1, ZNF474, USP54, CLEC2D, FNDC8, TOLLIP, FBRSL1, INSR, IFIT1, SSUH2, ECE2, SNX20, AGTR1, TYRP1, UCMA, TASOR2, CEP162, CROCC, ENO4, NUDC, PMS2, RFX3, N4BP2, TMED1, ETFBKMT, ANKS3, AMPD3, TGS1, CIC, REV3L, P3H1, SLC22A13, ZXDC, HRCT1, LAMA5, DCN, MUC12, GSDMA, UCN2, ZSCAN12, LYPD3, FBXO4, ASGR2, TMPRSS11D, SLC22A25, XKR6, NBAS, ATN1, BLM, PPFIBP1, SMYD5, LEPR, DNAH14, ITGA9, USP17L2, NOP53, CPED1, ARVCF, HCN2, CDH19, MYRIP, APOBEC3F, ALDH1L1, WDR75, POM121L2, POLR3H, NKD1, ITGAX, DOK3, AMDHD1, PTPRU, TRMT11, INSC, ALPK3, FANCL, FILIP1, TRPC6, TET3, SLC16A7, DSPP, THBS2, LRP1B, SCN10A, MLN, KRT33A, SLC39A2, DNAJA4, ADAP2, LRRC38, CPSF6, SNED1, LARP4B, ZNF142, B3GNT7, IZUMO1R, PRAG1, OSBPL7, AFDN, LAD1, NKTR, ZNF517, BIN3, OR52M1, ALPG, TEP1, ZNF669, ASB18, NCOR2, ABCG8, AFMID, CSGALNACT1, GSTT1, GLCCI1, MRPL2, LGALS13, ZNF174, HLA-DRB1, UGT1A8, GRM4, NOS2, SNX19, HLCS, CACNA1S, EPHA8, MLXIP, DNAH10, RIN2, MALRD1, AKAP9, KMT2D, EXPH5, OR5B2, HERC1, RLBP1, MIA3, DST, ZNF705G, ACSM5, TRIM66, NBEAL2, LMTK2, CEP295, FBN3, MRGPRG, OR13C4, SAFB, XCR1, CRYZL1, NOX3, ABHD13, SNTG1, MIA2, CNDP1, TNS4, AMY2A, BRI3, IQCJ-SCHIP1, CAPN15, NLRP1, FOXD2, OR3A1, UBA7, BHMT, TERF1, AUTS2, SIDT1, C2CD3, SLC67A2, DHX33, MMP8, BOK, CLCF1, TBP, PEX1, NUP210, TNIP2, QTGAL, SLIT3, PLEKHG3, MEGF10, B4GALT6, TEKTIP1, FER, NPNT, CYP3A5, FAT4, RCSD1, PTPN14, ITGB3, PRDX6, FCHO2, LPIN2, ARL6IP1, EZR, EFHB, SCARF1, MMEL1, RGS14, MUC16, CTSC, GIMAP7, OR7A17, ITGB2, DTNB, VWDE, SERPINF1, SPTY2D1, OR10G2, SERTAD1, DZIP1L

Column: 439_2024_2703_MOESM2_ESM.xlsx-Table_S3-HsCHD_AD_N_130
Genes (130): ACVR2B, NAA10, CHD7, SOS2, RPL11, EP300, SALL1, EPHB4, SOS1, DCHS1, TFAP2B, SMAD4, RPS17, ELN, NR2F2, MED13L, MAP2K2, RAF1, TPM1, COL1A1, JAG1, KAT6A, EHMT1, BRAF, MYH7, CREBBP, SMARCA2, NFIX, CRELD1, TGFB3, SMC3, FOXC1, NSD1, TBX5, EFTUD2, KAT6B, MAT2A, TBX3, NR1D2, DYRK1A, MAP3K7, PPP1CB, TGFBR1, MEIS2, TGFBR2, COL5A1, SALL4, SMARCA4, TBX20, CHD4, CD96, NF1, NODAL, COL5A2, PUF60, TNNI3, ASXL1, KMT2A, ANKRD11, MAP2K1, FOXF1, ARID1A, SMAD3, TBX1, SPRED1, PKD2, CDK13, CACNA1C, TLL1, TNNT2, ACTB, ANKRD1, CDC45, RPS19, FOXC2, SMAD2, RERE, RAI1, GLI3, ADNP, PSMD12, FBN1, CITED2, ABL1, ZFPM2, RBFOX2, RPL5, ABCC9, SETBP1, NRAS, NKX2-5, PKD1, CBL, GATA4, ACTC1, NAA15, RPS26, MYLK, PTPN11, SOX18, CTCF, MYH11, COL3A1, KMT2D, FBN2, ACTA2, SCN5A, KRAS, ZEB2, PACS1, RIT1, SHANK3, SF3B4, MYH6, PLRG1, FOXE3, SHOC2, KCNJ2, TP63, RAP1B, FLNB, HRAS, TGFB2, SOX2, NIPBL, CFC1, MYBPC3, KANSL1, PRDM6, SKI

Column: 439_2024_2703_MOESM2_ESM.xlsx-Table_S3-HsCHD_AR_N_115
Genes (114): ACAD9, PTF1A, COX15, HYLS1, ZMPSTE24, NEK1, TMEM237, GTPBP3, NEK8, DDX59, RAB23, MMP21, LRP5, DNAI2, EOGT, LRP2, COL1A2, MKKS, DDX11, ESCO2, ZMYND10, IRX5, B3GAT3, RBM8A, SLC2A10, IFT122, COQ4, DNAAF11, COX6B1, UBR1, MKS1, TKT, PLD1, TTC7A, RECQL4, CEP290, TMEM216, EFEMP2, ADAMTS10, IGFBP7, MGP, MRPS22, DNAH5, LONP1, DNAL1, FTO, SMG9, G6PC3, KIF7, SGO1, MTO1, GPC6, ODAD4, SNIP1, GATA6, TTC8, ADAMTSL2, CCDC40, SH3PXD2B, ODAD1, CHST3, ANKS6, POMT2, CCDC39, RARB, PLOD1, PKD1L1, TRIM37, STK4, STAMBP, DNAAF5, ODAD3, SKIC3, FIG4, CHST14, GAA, PEX2, DIS3L2, SPEG, MGAT2, TMEM260, STRA6, CTSA, FKBP14, HES7, TXNL4A, HOXA1, LOX, DNAH1, EVC2, ATE1, DNAAF3, DNAH11, ODAD2, DHCR24, EVC, DNAAF19, MPLKIP, FBLN5, GDF1, WDR35, WASHC5, ALMS1, ELAC2, UBE3B, CCBE1, TBC1D24, FANCA, PHGDH, MEGF8, DHCR7, WDPCP, FKTN, B3GLCT

Column: 439_2024_2703_MOESM2_ESM.xlsx-Table_S3-MmCHD_N_832
Genes (826): PAX3, CXCL12, ANKS6, PKP2, LIG3, MTERF3, TSC22D1, LRP2, WDR1, FMOD, GPC3, TGIF1, FGF2, OTX2, CAV1, FZD2, GYS2, TFAP2A, RSPO3, DTNA, SRF, PPP1R13L, TMSB4X, DVL3, PDPN, WNT5A, SMAD4, MYL7, JPH2, NEGR1, KCTD10, F2R, HECTD1, PDPK1, NTRK3, SLC2A4, SPP1, TKT, HAND1, GNAS, HIC2, ABL1, TBX1, CDKN1B, ATE1, DMD, NDST1, WNK1, AXIN2, HAS2, ERBB3, SPTA1, RAF1, ATG5, RAMP2, RARA, CCDC160, FLRT3, PDGFA, IFT25, TBX20, NIPBL, MEIS1, XIRP2, ESR1, DDR2, TNNT2, LMOD2, MSX2, HEY1, PAK4, KDM4A, HBEGF, IFT46, NFAT5, GH1, EPOR, VANGL1, PPP2R5C, DDX11, NRG1, SRSF10, BRAF, PELI1, PTPRJ, ISL1, COL18A1, MAPK1, SOX9, MATR3, CDK4, PATZ1, MAPK7, GHR, TDG, VDR, ADAM17, PCSK6, FOXM1, DAGLA, DES, BMP10, GAB1, USP9X, HDAC5, KAT6A, MT-CO1, COL1A1, HGS, VEGFA, HSD11B2, GTF2IRD1, NPRL3, LY6E, DYNC2H1, BTC, SIX1, RAC1, APC, HEY2, FOXP4, LATS2, MYOZ2, SPTAN1, RDH10, ADAM19, FGF8, PDHA1, LDLR, PEPD, HDAC9, NCOA6, TMEM38B, FN1, VEGFB, SHH, CDH5, HOXA1, FZD1, FOXC2, IRAK1, FKBP1B, SHOC2, CYP26A1, AMN, SLC22A8, TMEM67, IGF2, MED12, MBTD1, CAPNS1, GIPC1, PRICKLE1, KLF3, CALR, BMPR2, MAP1S, LUZP1, TTC7A, MARVELD2, ALG13, PDS5A, ACSL4, BTAF1, PRKAR1A, RHBDF1, EHMT1, KCNH2, RHEB, RYR1, FGF10, ZFPM2, SGPL1, PPARG, PTCD2, SGCB, GTF2I, PRF1, ELN, POR, PTGS2, PTPN11, ABCB8, GAS1, PSEN1, FRAS1, APOB, GNA11, HTR2B, SCYL1, NRP1, F11, MAP3K3, MIXL1, SMYD1, RHBDF2, PSKH1, VCAM1, FGFR2, CCND2, PDS5B, UBE4B, TTN, TNNI3, PLAGL1, DLL4, MMP21, GATA5, DUSP8, SEMA3C, CSRP3, CFL1, PTK7, FGFR1, SNX17, PKD2, EP300, OFD1, DNAAF2, RB1, RYR2, GATA6, SSBP2, MGP, MMP9, TLR2, IFT88, KMT2B, NFATC1, PIK3CB, TMOD1, IFT74, RPS6KA2, VAV2, LOXL2, TGFB2, CDC73, CACNA1H, SOX12, SMAD3, MTMR12, LTBP4, GAB2, ABI1, FGF16, GSC, PAXIP1, PRDM6, ODAD3, PARD3, RXRA, PSEN2, PDCD10, IGFBP2, NTF3, PLEC, KIF7, PIK3CG, CDK6, FURIN, GRIN2D, DDX3X, TGFB1, MAPK14, DOCK1, CHRD, FAT4, MYO18B, HUWE1, RHOBTB3, CHMP5, SPARC, RIPPLY3, FOXP1, HECTD3, UBR4, FBN1, WASF2, KRT19, ERBB4, SMO, DSP, BMPR1A, PRDM16, POSTN, XIRP1, FOXA2, CSNK2A1, HIF1A, DNAJA3, KRAS, TRIM37, WNT3A, SOD2, SIRT7, MYO10, TGM2, SLC8A1, LMNA, ELOA, SCN8A, MAPK6, ACADVL, IRX5, MAP2K1, ITPA, CFLAR, PIBF1, TTBK2, IFT27, SNAI1, MIB1, EPHA3, NOS3, DNAH5, CRB2, IFT172, PCNT, EMD, ASL, UBR1, MTERF4, OPA3, JUND, FRS2, HADHB, SMG9, CIMAP3, ZBTB14, BMP1, TAB1, PPP3CB, LIN28A, FOXH1, ECE1, SHC1, MYH6, CDH2, AKAP13, LTBP1, HOXB4, RBL2, RARB, WDR35, SOD1, AP2B1, TBX5, SMAD6, MED30, NCKAP1, CXCR4, GYS1, NR2F2, AKT3, CNTRL, RNF4, JUN, NEK8, ECE2, VANGL2, INTU, MEF2C, CTNNA3, MAML3, DNAI1, IL17RD, TBX6, RERE, NRP2, LEP, MEN1, CASP8, DEDD, IGF1R, CDKN1A, RIC8B, DRC1, DLL1, HERC4, MFSD8, HOPX, ADGRG6, ARSB, EDNRB, TBX3, CYBRD1, CYP27B1, SEC24B, LHCGR, SOX4, POLG, BMP4, DYRK1A, RB1CC1, ATP2A2, ENG, ADM, CACNB2, TMEM106B, UTF1, VCL, JUP, LEFTY2, KMT2D, MGRN1, MFN2, TMEM100, TXNRD2, SCN5A, SLIT3, ZIC3, PPARGC1B, TP53, PINK1, EIF2B5, NPR1, MB, PLA2G4A, MAP3K7, CCND1, PIGV, OVOL2, HPRT1, TFB1M, THRA, GBX2, DVL1, HOXA3, RCAN1, GBE1, LDB3, TMED2, EPO, MEF2D, IFT57, CACNA1C, ADAM15, ATF7, CXADR, TRIM55, MED24, SLC38A10, BICC1, GJC1, GDF1, HRAS, NFATC4, MESP1, CCNE2, FUS, ANGPT1, MYL2, PAK1, FKBP1A, TEK, CAV3, ROR2, CISD2, NR1H3, EMC10, WNT11, SH3PXD2B, LBX1, IGHMBP2, NXN, ACE, DNM2, MAML1, EGR2, LRP1, TBC1D32, MAPK3, MYH10, AIP, FUZ, SRSF1, UTRN, CALCRL, PCSK5, JARID2, ACADM, ERBB2, RBP4, PKD1, SENP2, TAL1, DNMT3B, FSTL1, RXRB, MEGF8, ZFP36L1, KISS1R, FZD7, GJA5, PIK3R1, MPZL3, JAG1, CCDC124, ESR2, DAAM1, CCN1, ROBO1, ACVR2B, HIRA, NCOR2, TK2, HEYL, SMARCA4, ACACB, CHD7, ADRA1B, AKT1, LIMS1, LEFTY1, ALDH1A2, DOT1L, PTPRB, HAND2, TSC1, RCE1, PHIP, DNAAF4, TLL1, CLU, CYP51A1, TBX18, PNPLA2, LHX1, KIF3A, ADAMTS6, IFT122, AP4E1, ITGA5, MED1, DCTN5, PIKFYVE, PDGFC, APOE, CRKL, MOSPD3, PLXND1, ELP1, SSR1, ADAM9, OSR1, KDR, MECOM, GAA, DAW1, MKS1, IGF2R, SMAD7, ZNF521, ADAM12, CCND3, GATA4, B9D1, SMAD2, MGAT1, BIN1, DAG1, RBPJ, PPARA, SOX11, YAP1, EYA1, MRTFB, NR1D2, TBXT, GRK2, FES, SMAD1, EZH2, WDPCP, PITX2, ZNF366, PIP5K1C, AKAP6, DNAAF3, CEP290, PHC1, SALL1, KIFAP3, FGF9, CENPF, NSD2, AXIN1, AR, NF1, CSRP2, MAP2K2, ARID1A, PNN, SNAI2, WT1, UVRAG, TGFBR3, ANKRD17, IRX3, CC2D2A, TIE1, CYBB, GNAQ, XBP1, EFNA1, VAV3, CREBBP, NODAL, SLC9A1, FOXG1, HSPG2, RTTN, NR3C2, TREX1, DCHS1, INVS, INSR, LEMD2, SGCD, LAMA5, SMAD5, NGF, PLN, DAND5, FOXC1, HCCS, EPHB4, NR3C1, FHOD3, NKX2-6, CCNE1, PDGFRA, ATF2, FXN, AGTR2, ITGB1, SLC4A1, CST9, CFC1, EGFR, CITED2, PLCE1, FGFRL1, TH, MYLK3, CTNNB1, HSPB8, PPARGC1A, MRTFA, SGCG, CCM2, PRKCI, SLC6A6, LEPR, ACTC1, DICER1, KLF5, CHST14, CACNA1I, PLVAP, DVL2, BCL6, FBLN1, IER3, NOG, CPAP, HIF3A, DNM1L, RFX3, ITGAV, ACKR3, KLF15, HTRA2, HEXIM1, TRIP11, ROR1, JMJD6, RBM20, HDAC2, MYH7, SIRT1, PBRM1, PARVA, PDGFRB, IFT38, POGLUT1, FOXJ1, PDGFB, CHD2, ARID2, SUFU, FOXD3, FXR1, MAP2K5, TGFBR2, EDN1, TRPM2, AIFM1, PTK2, BMAL1, NPPB, USP12, SMN1, NOTCH1, DYNLL1, BAZ1B, STK39, KDM6A, LUM, BCAR1, NOTCH2, SHOX2, NCSTN, PRDM1, TBX2, ACVR2A, MTO1, AGTR1, IL6, VCAN, SNX27, KDM2A, TRIM63, PIK3R2, FLNA, ACVR1, SLC39A4, DHRS3, ZFPM1, MYOD1, MYBPC3, HHEX, ZSCAN10, CDK2, UBR2, IDUA, CERT1, ABCA5, FOXO1, HEG1, PDLIM3, ALPK3, TEAD1, ACVRL1, MYCN, EGLN1, KDM1A, TMEM38A, HMOX1, POFUT1, PDLIM7, C2CD3, VPS54, USP24, COMMD9, NFATC3, WRN, CASQ2, FADD, CTBP2, MEOX2, MSX1, MAPK11, CCM2L, KLHL40, GJA1, TCTN2, EGLN3, TCF21, ATMIN, ADRA1A, BMP2, LARGE1, BBX, AKAP12, AGT, PPP2R3A, TRIM54, BAG3, NKX2-5, WWTR1, KIF3B, DNAH11, PROC, FOXQ1, PTEN, DYNC2LI1, LAMA4, CYP11B2, PIK3CA, UBP1, NEK6, MCU, SALL4, NOS1, RPGRIP1L, THBS1, DISP1, MUS81, EDNRA, SMG1, TGIF2, SOS1, EFNB2, TEAD2, NACA, IFT140, MDM2, FREM2, SEMA3D, CCDC39, BCOR, SPTBN1, RARG, ITCH, LIMS2, UBE2U, KLF2, ODAD2, GHRHR, MORF4L1, MEST, GNG5, HSD17B7, DNASE1L2, YWHAE

Column: 439_2024_2703_MOESM2_ESM.xlsx-Table_S3-Unnamed_9
Genes (48): UBE3B, MYO5B, EPG5, CENPF, ATRX, GALT, PGBD3, YARS1, STRA6, PRKD1, MTCL2, DMKN, NPHP3, ADAT3, CNOT1, IGFBP7, DPH1, LAMA5, POMGNT2, KIF7, C12orf57, TXNRD2, CFL2, TANGO2, AEBP1, COG6, UNC5A, HBB, EFEMP2, KIF13B, CEP57, KIRREL3, ERCC5, SMG8, LARP7, TUBA8, TMEM17, GNB5, PATJ, DNAI1, TALDO1, MGAT2, NEK9, FAM20C, CDK10, ELFN2, PHF14, APOBR

Column: 439_2024_2703_MOESM2_ESM.xlsx-Table_S3-CiliaCarta_N_935
Genes (928): TEKT1, IFT88, RO60, PDE6B, GNAT2, CABS1, ATP8A2, MCHR1, NUP35, CATSPER2, TUBA1A, CROCC, TMEM237, CFAP77, CEP19, CATSPER3, EHD1, TUBB3, LRRC46, ZSCAN18, IFT70A, RAB8A, PKM, TACR1, TSNAXIP1, FAM216B, RILPL1, IGBP1, CATSPER4, CCNO, HUWE1, BBS9, GMNC, TRAPPC9, DYNC2I2, PDC, GUCY2D, POC1B, BBOF1, TMEM107, PIGS, DISC1, TTLL9, APOBEC4, DNAAF6, DLG5, NGFR, WDR47, PIN1, CFAP54, CYB5D1, KIF5B, PDE6A, TUBGCP6, RABGAP1L, PDZD7, CELSR3, CCDC39, ROM1, HAVCR1, SLC26A6, CFAP91, KIFAP3, DRC11, DCDC2, RFX3, NPY2R, TRIM59, TEKT5, CFAP90, INTU, TCHP, MYB, RAB10, COQ10A, CNGA2, DNAH8, MAPRE3, TCEA2, GNB5, DZIP1, DNAI7, RPGRIP1L, GNGT1, ATXN10, MYO7A, IPO5, CFAP410, CCDC181, FBF1, MERTK, SF3B2, ABLIM1, MORN3, DNAAF19, AGR3, WDPCP, TTBK2, PLCB4, CFAP298, TULP4, GRK2, PPP5C, CFAP36, OXCT2, FSCB, PCNT, TUBA1C, POC1A, TEX9, WWTR1, MKS1, ATG16L1, NUDC, TTLL5, SDCCAG8, TEX26, DNAH12, CDK5RAP2, GRK1, CPAP, TOGARAM2, CST11, IQUB, IQCE, TBCC, SEPTIN12, CFAP418, NEK4, CIMAP3, SLC47A2, CEP164, GUCA1A, CEP192, SNTN, DHRS3, DNAH9, PTPN23, RGS9, TMEM67, PARD3, PCM1, PKD2L1, CCT3, DNAAF4, DYDC2, SCNN1A, NEDD1, CFAP206, GUCY2F, ACTR2, RAPGEF2, MACIR, ALMS1, ENKUR, NME7, ADCY5, DNM2, SEPTIN6, MYG1, CNTRL, CDHR1, MDH1B, TOPORS, DYNLRB2, DNAI1, ATG3, ADGRV1, PGK2, NDE1, MYOC, GUCA1C, NOTCH1, ADCY10, TTC8, TMEM218, EXOC5, CC2D2A, PTPRK, CYLD, SAXO6, TRAPPC10, NTPCR, MAK, DNAH11, TBC1D32, RSPH10B2, TACR3, MROH2B, TTLL7, SPTAN1, BBS4, POR, NUDCD3, PKHD1, MNS1, FOCAD, DDAH1, SPAG1, PIK3R4, RUVBL1, KCTD17, TUBA4A, GNAT1, LRRC34, CEP89, ATP6V0D1, JHY, CPLANE1, CYRIB, CCDC183, STK36, DRC3, MAGI2, CIB2, FAM81B, ELMOD3, CLASP1, HAUS5, NT5C3A, TTC21B, CBY1, SPEF1, RSPH10B, PKD2, EXOC4, RP2, CAPS, DAAM1, IFT38, GUCA2B, ANKS6, FAIM, ASAP1, IFT80, HIF1A, CNOT10, IQCH, SLC9B2, ARHGAP35, GSTA2, INVS, DRC8, SAG, CIMIP1, BBS12, DVL1, PHLPP2, TTC12, ARR3, DNAAF8, GABARAP, IFT54, BEST2, PEX6, SNAP25, PRKACG, DRD2, RGS9BP, C2CD3, TEKT3, DYNLT2B, ACTR1A, IQCB1, MARK4, NEK11, PPP2CB, DNAJA4, RAB23, OPN1LW, IFT81, NOTO, TTLL8, CATSPERZ, BBS2, CALCR, GSTM3, DNAL1, CFAP263, CFAP300, CALML4, NUP214, ADCY3, CFAP58, RSPH4A, NUP37, SSTR3, TTLL3, CFAP157, RAN, RFX2, DAW1, CEP72, ANO2, CCDC88A, KIAA0753, PRKACA, EXOC6, TUBA3D, RAB15, MAP4, KIF2A, CCDC146, VWA3B, PRPH2, KIF7, TUBB2B, TUBA1B, CFAP161, SHROOM3, CEP162, EEF1A1, CCDC40, DRD5, KIF5C, CFAP126, WDR5, TP53BP1, CFAP43, TTLL1, CATSPERB, ATG14, EML1, NBEA, TMEM216, IFT140, ATP2A2, C6orf118, ARF4, FANK1, ATP2B4, PLEKHB1, OSCP1, KATNAL1, UBE2B, PARD6A, USH1C, SMO, PKIG, TULP3, PIH1D2, CFAP210, BBS7, ARMC3, HTT, AURKA, AKAP14, CCDC63, SEPTIN7, EXOC3, PDE6D, IFT56, EFCAB7, CSNK2B, DNAH10, SPAG6, CFAP276, OCRL, CFAP20, GPR161, ATG7, EXOC6B, SYNE2, TMEM80, WDR19, GRXCR1, ODF1, MAP9, NME5, PRKACB, CABYR, TTC21A, DNAJB13, DYNC2H1, SLC27A2, SPATA7, CTNNB1, SNAP29, ZMYND12, TUBB2A, TUBGCP3, GLI3, GALR3, MKKS, NAPEPLD, CERKL, TCTN1, RABL2A, AK2, HSPA4L, INPP5E, DRC4, CFAP74, ONECUT2, TTLL4, TUB, KNCN, IFT57, BBS10, TUBGCP4, TTK, CIBAR2, ODAD3, TRIM32, HAP1, FOXJ1, PRKAR2B, RAB28, SLC9B1, ULK4, MAP6, CEP126, ARL13B, KIF24, DYNLT1, DYNC1H1, ODAD1, ARL6, DYDC1, CNGA3, GLI2, TULP2, MAP1LC3B, NAXE, LRP2BP, CEP120, PIK3C3, LDHC, SLC22A4, PSEN2, TTLL11, DNAH5, AVIL, STK38L, NPHP3, TCP11, PCDH15, TUBG1, SYNE1, DCTN1, DYNLT4, RUVBL2, PPEF2, WRAP73, BBS1, PCARE, CEP57, HHIP, USH1G, DYNC2I1, VDAC3, PTPDC1, IFT122, TCTN2, MAP1B, HK1, TPPP3, CEP41, AKAP9, BBS5, TRAPPC3, STRC, KCNRG, PROM1, RTTN, DPCD, GNAT3, KIF3C, GNAS, B9D2, TRIP11, CFAP73, AKT1, ORC1, CYFIP2, ONECUT1, AP3M2, ACTL7A, CNGA4, HNF1B, SPTBN5, CCDC28B, SPATA17, NPHP4, HSPA8, PPP1R7, RFX4, TMEM232, WHRN, CARS1, CEP104, SQSTM1, CFAP299, SHANK2, PAFAH1B1, ERICH5, LRBA, CATSPERD, SAXO2, HYLS1, MAL, YWHAQ, TUBB, GLIS2, ERICH3, CLXN, PIBF1, SEPTIN9, FBXO15, LRRC73, DCTN2, DNAJA1, RAB27A, PPID, TPPP2, CFAP251, C7orf57, CDK1, PSMC5, CLBA1, DNAAF2, CASK, TULP1, TTC29, SAXO1, OPN3, CSNK1G1, PKD1, MORN2, HAUS8, HAUS7, DNALI1, CFAP65, TOGARAM1, PLK1, EHD3, DNAL4, CSNK1E, PDE6G, DZIP1L, CFAP70, SLIRP, CDHR3, TRPV4, DNAH17, DNAI2, NINL, LCA5, EFHC1, TUBGCP2, TTLL6, HAUS1, DYNLL1, RPGR, DMD, LAMA5, CATSPERE, DNAH1, ENKD1, DRC2, UBXN10, CCDC81, CSNK1A1, KIF17, UNC119B, HNF1A, CFAP45, CNGB3, ARFGEF2, CFAP69, ABLIM3, ARL3, TEKT4, SSX2IP, CIMIP6, PDE1C, MOK, CIBAR1, HMGB2, CEP78, IQCK, SNX10, PTGS1, ENAH, RSPH9, HOATZ, PLK4, LRRC49, RIBC2, STK33, KIF3A, SEC61A2, EFHC2, CRB3, WRAP53, CDC14B, RAB36, FNBP1L, HAUS4, GPI, ADAMTS16, ARL2BP, ODF2, IFT22, OFD1, GLI1, YWHAE, CIMAP1A, SSNA1, GRK4, YWHAG, EVC, COPS8, CCDC74B, PKD1L1, TAPT1, B9D1, FAM229B, CCDC74A, CFAP52, ATP6V1D, HTR6, SEC63, NEK1, DPYSL2, LRRC43, CCDC191, TUBE1, CCDC172, CSNK1D, GNA11, ADCY6, SF3A1, DNHD1, NUBP2, HYAL3, KLC3, RSPH3, MYO5A, C21orf58, OPN1MW, PLA2G3, RSPH14, RAB3IP, SUFU, DNAI4, SKP1, PSEN1, RRH, DRC9, HAUS6, AK1, DYNC2LI1, ZBBX, CNGA1, DRD1, IFT43, SRGAP3, HAUS3, CEP70, TBC1D7, DCTN3, CYS1, CKAP5, PKHD1L1, IFT20, TNPO1, TACR2, ROPN1L, STIL, IFT25, PACRG, CCP110, CEP63, INHA, TPGS1, TMEM17, CEP43, AKAP4, NEK2, CATSPER1, PIERCE1, CSTPP1, FAM161A, LZTFL1, APOO, OPN5, AK7, TAS2R43, HSP90B1, EZR, DYNC1I2, RABL2B, CENPF, KIF27, RIPOR2, AKAP3, ATP6V1C1, ABHD2, DLD, TAS2R4, CFAP95, CEP97, CDK20, CILK1, HIPK1, CLDN2, PHC1, APP, PDE4C, SASS6, RILP, PFKM, RANBP1, CLTB, IFT74, PRCD, ULK3, GSK3B, DSTN, PGAM4, CAPSL, CCT2, PFN2, DYNLRB1, RAB11A, LRGUK, RGS22, RALGAPA1, KIAA0586, XPNPEP3, MORN5, POMK, ZMYND10, E2F4, EIPR1, ODAD2, SPA17, SEPTIN4, CCSAP, CCDC33, CCDC170, PRKAR1A, MYH10, PCDHB15, DRC1, TUBB4B, CFAP46, RAB17, CFAP61, CETN2, IFTAP, GPR83, VHL, CPLANE2, DNAH2, DEFB1, LYZL4, WDR35, HSP90AB1, TCTN3, DNAAF1, CCDC78, SPAG17, PABPC1L, CCDC17, AMBRA1, SORD, NUBP1, KCNJ16, TSGA10, SCLT1, FLNA, DNAAF5, HYDIN, CABCOCO1, EVC2, MYRIP, CEP135, RHO, GPR157, MCIDAS, PSMC2, EVI5L, PROM2, OSBPL6, EPS15, USH2A, RNF38, TAS2R46, CACNA1F, DZANK1, STX3, NIN, LRRC23, GNAQ, IFT46, NUP62, DNAH3, TSSK1B, GUCA1B, AHI1, KIF9, TEKT2, SFI1, SLC9C1, NEK8, NUP93, CLTC, RPGRIP1, MYO5B, HSPA1L, RBKS, DNAAF11, HDAC6, TUBB4A, GNB1, RRAD, PTCHD3, CEP20, GSN, WDR5B, ALDH1A1, SLC25A31, NHERF1, CEP250, NPHP1, PHTF1, IFT52, CDH23, DNAI3, IFT27, SPATA4, CFAP221, CNGB1, MAPRE1, UMOD, EFTUD2, FLCN, CEP290, MYO15A, DRC10, BBIP1, ABCA4, NME8, OPN1SW, DDX6, KATNAL2, GORAB, SLC26A3, ACTR3, STOML3, HSPBP1, RIBC1, JADE1, PRKAR2A, SPMIP6, CETN3, HAUS2, KIF19, SPEF2, CFAP100, EFCAB12, FUZ, GSTA1, DNAAF3, TUBGCP5, ABHD6, ABCC4, RP1, KIF3B, AGBL2, CFAP53, ATG5, TXNDC8, ELMOD2, CDC14A, CATSPERG, ENPP5, CAV1, CETN1, IFT172, MAP1A, TMEM141, DNAH6, GRK7, HSP90AA1, SPAG4, RAB11FIP3, CCT8, SCCPDH, RILPL2, MLF1, ATMIN, SHH, ROPN1B, PRKAR1B, CCDC13, ZNF474, ADGB, VPS35, DNAH7, NEURL1, CEP76, VANGL2, KIF5A, ANXA1, TMEM231, SPAG16, ATAT1, PTCH1, TMEM138, SPATA6, GALNT11, RSPH1, ZNF423, CEP152, AK8, CCR6, TBC1D30, AGBL4, DNAH14, PPP2R1A, ANKMY2, OPN4, CEP83, TSPEAR, DRC7
